Paper: PMC12541180
Source: Rummagene, which extracts columns of genes from supplementary tables. Genes are given as human symbols even where the study used another organism, and not in the table's order.

Column: sj-docx-1-mpp-10.1177_23814683251386451.docx-1-Unnamed_0
Genes (8): C4A, C7, C5, C12orf57, C6, C9, C3, C2
